Paper: PMC2951603
Source: Rummagene, which extracts columns of genes from supplementary tables. Genes are given as human symbols even where the study used another organism, and not in the table's order.

Column: v1.xml-Table_1-Genesymbol
Genes (5): AGT, F5, MTHFR, NOS3, PAPPA2
